Paper: PMC10053618 (part 10 of 10)
Gene lists read by software from the paper's tables and supplementary files (Rummagene). Names were converted to human gene symbols, whatever the organism studied; row order is not kept.

Column: 13073_2023_1169_MOESM3_ESM.xlsx-Table_S35-Unnamed_4
Genes (1971): AASDHPPT, ABAT, ABCC5, ABCD4, ABHD17B, ABHD3, ABI1, ABRAXAS2, ACAD10, ACADVL, ACAP1, ACAP3, ACBD5, ACBD6, ACO1, ACOT11, ACP6, ACSL3, ACSL6, ACSM3, ACSS1, ACTR1A, ACTR2, ACTR3C, ADAM22, ADAM33, ADAMTS10, ADAMTS13, ADAMTS3, ADAMTS9, ADAMTSL4, ADAT3, ADCK1, ADGRB2, ADI1, ADK, ADM5, ADO, ADPGK, ADPRHL1, ADSL, AFG3L2, AGAP6, AGBL3, AGL, AHCYL1, AIG1, AIMP2, AK3, AKAP11, AKAP7, AKIRIN2, AKR1B1, AKR1B15, AKT3, ALDH1A1, ALDH3A2, ALKBH3, ALS2, AMD1, AMDHD2, AMER2, AMH, AMMECR1L, AMN1, AMPD3, AMZ2, ANAPC13, ANAPC15, ANAPC2, ANAPC5, ANAPC7, ANGPTL4, ANKFY1, ANKIB1, ANKMY1, ANKRA2, ANKRD33B, ANKRD34A, ANKRD35, ANKRD46, ANKS3, ANO10, ANO9, ANXA2, ANXA7, AOC1, AOC2, AOX1, AP1G2, AP1M2, AP3S2, APBA3, APBB3, API5, APPL1, ARF4, ARF6, ARFGAP1, ARFGAP3, ARHGAP27, ARHGAP5, ARHGDIG, ARHGEF1, ARHGEF18, ARID3A, ARK2C, ARL2BP, ARL6IP5, ARMC8, ARMH3, ARPC4, ARPC5L, ARVCF, ASB14, ASB2, ASB8, ASCL2, ASNS, ATAD1, ATAD2B, ATAD3B, ATG10, ATG14, ATG16L2, ATP10B, ATP13A1, ATP1B3, ATP2A3, ATP2C2, ATP5F1A, ATP5F1B, ATP5IF1, ATP5MC3, ATP5PB, ATP5PF, ATP6V0A2, ATP6V0E1, ATP6V1D, ATP6V1E1, ATP6V1F, ATP6V1H, ATP7B, ATPAF1, ATRAID, ATRNL1, ATXN1, ATXN7L2, ATXN7L3B, AUP1, AURKA, AVEN, B3GNT5, BABAM2, BAD, BAHD1, BCAS1, BCAS4, BCLAF1, BDNF, BEST1, BFAR, BICD1, BID, BLCAP, BLM, BLMH, BLTP3B, BLVRA, BRAP, BRAT1, BRF2, BRICD5, BROX, BSN, BSPRY, BTAF1, BTBD1, BTBD19, BTF3, BUD23, BUD31, C10orf143, C11orf58, C11orf71, C13orf46, C15orf40, C17orf67, C18orf21, C19orf12, C19orf38, C1GALT1, C1QBP, C1orf159, C1orf74, C20orf204, C2orf76, C2orf92, C3orf18, C5orf15, C6orf163, C6orf62, C8orf76, CA2, CABIN1, CACNA1A, CACNA2D3, CAD, CALCOCO2, CALM2, CALML6, CALU, CAMSAP2, CAMTA1, CAND1, CANX, CAPN10, CAPN15, CAPS, CARHSP1, CASP2, CASZ1, CATSPER2, CATSPERG, CBLL1, CBR4, CBX4, CBX6, CCAR2, CCDC136, CCDC14, CCDC142, CCDC149, CCDC154, CCDC17, CCDC25, CCDC28B, CCDC40, CCDC43, CCDC47, CCDC6, CCDC69, CCHCR1, CCL28, CCM2, CCNG1, CCNK, CCNL1, CCNL2, CCNY, CCS, CCZ1, CD24, CD244, CD247, CD6, CDC123, CDC16, CDC26, CDC42, CDC73, CDH1, CDH15, CDH17, CDH20, CDK12, CDK2AP1, CDK2AP2, CDK6, CDK7, CDKL3, CDS1, CDYL, CEACAM5, CEACAM6, CEL, CENATAC, CENPO, CENPT, CEP131, CEP15, CEP164, CEP295NL, CEP85, CERS6, CES3, CFAP298-TCP10L, CFAP70, CFAP92, CFAP97, CHCHD10, CHCHD3, CHD6, CHFR, CHKA, CHKB, CHMP1B, CHMP2B, CHMP4A, CHST15, CHTF18, CIAPIN1, CIB1, CINP, CISH, CITED2, CKMT1B, CLCC1, CLCN6, CLDN15, CLDN23, CLDN4, CLDN7, CLEC2B, CLIC6, CLINT1, CLK1, CLK2, CLK4, CLMB, CMAS, CNBD2, CNIH1, CNNM2, CNNM3, CNOT2, CNOT7, CNST, CNTRL, COG2, COL13A1, COL17A1, COL21A1, COL26A1, COL27A1, COL28A1, COL7A1, COMMD1, COMMD7, COPB1, COPS3, COPS5, COPS7A, COPS8, COPZ1, COPZ2, COQ10A, COQ5, COQ6, CORO1B, COX17, COX19, COX5A, CPNE3, CPPED1, CPSF1, CPSF6, CPVL, CRACR2B, CRCP, CREBZF, CRIP1, CROCC, CRYBG2, CRYGS, CSAD, CSGALNACT2, CSNK1A1, CSNK2A1, CSNK2A2, CSNK2B, CSPG4, CSPP1, CSTB, CSTF1, CTC1, CTNNBIP1, CTR9, CTSC, CTU1, CUEDC2, CUL1, CUL3, CUL9, CUTA, CUX2, CXADR, CXCL1, CXXC1, CYB5B, CYB5R1, CYFIP2, CYLD, CYP11A1, CYP26C1, CYP27A1, CYP2E1, CYRIA, DAD1, DAP3, DAPK1, DARS1, DAZAP1, DBNL, DCAF4L1, DCAF5, DCAF6, DCAF8, DCK, DCTD, DCTN2, DCTN3, DCTN4, DCTN6, DCUN1D5, DDA1, DDHD1, DDN, DDX1, DDX19B, DDX20, DDX28, DDX47, DDX51, DDX55, DDX59, DECR1, DEDD, DEFB132, DEGS1, DENND10, DENND2C, DENND4B, DENND6A, DENND6B, DGCR8, DGKQ, DGKZ, DGUOK, DHRS4, DHX29, DHX34, DHX35, DHX36, DHX37, DHX40, DIABLO, DIRAS1, DIS3L, DLAT, DLG1, DMBT1, DMKN, DNAH1, DNAJA2, DNAJB11, DNAJB12, DNAJB6, DNAJC18, DNAJC28, DNAJC7, DNASE1, DNASE1L2, DNHD1, DNM1L, DNMT3A, DOCK5, DPEP1, DPH3, DPH7, DPM1, DPP8, DPP9, DRAP1, DRG1, DTD1, DTNBP1, DTX2, DUOX2, DUSP3, DUSP4, DUSP6, DYNC1I1, DYNC1I2, DYNC1LI1, DYNC2I1, DYNLRB1, E2F3, EBAG9, EBLN2, ECI2, EDAR, EDARADD, EEF1D, EEF1G, EFCAB11, EGFL8, EGLN2, EHF, EHMT2, EID1, EID2, EID3, EIF1AD, EIF2AK1, EIF2AK3, EIF2B3, EIF2D, EIF3D, EIF3J, EIF3K, EIF3M, EIF4E, EIF4E2, EIF4G2, EIF5A, EIPR1, ELF3, ELMO2, ELOA, ELOC, ELP3, ELP5, ELP6, EMC4, EMC7, EML3, EML6, ENOPH1, ENOSF1, ENPP4, ENPP5, ENSA, ENY2, EPCAM, EPHB2, EPHX1, EPM2AIP1, EPPK1, EPS15, ERCC3, ERGIC3, ERI1, ERLEC1, ERVK3-1, ESD, ESRP1, ESRP2, ESYT1, ETF1, EXD3, EXOC5, EXOC8, EXOSC9, EXTL3, EZR, FAAP100, FABP4, FAF1, FAM110C, FAM120AOS, FAM149A, FAM162A, FAM204A, FAM229A, FAM3D, FAM91A1, FANCC, FANCE, FASTKD5, FAT2, FBRSL1, FBXL12, FBXL17, FBXL19, FBXL3, FBXL4, FBXL5, FBXL6, FBXL8, FBXO27, FBXO3, FBXO30, FBXO32, FBXO34, FBXO41, FBXO46, FBXW7, FCGBP, FCRL1, FCSK, FDFT1, FDX1, FFAR4, FGF2, FGF7, FH, FIBP, FIP1L1, FKBP11, FKBP3, FKRP, FLRT1, FLYWCH1, FNTA, FOXO6, FOXP1, FOXP4, FRMD3, FRMD6, FSIP1, FTO, FUBP3, FXR1, FYTTD1, FZD5, GABARAPL1, GABPA, GABPB1, GABPB2, GAK, GALE, GALNT11, GALNT17, GALNTL6, GALR1, GAPDH, GAS2, GAS2L1, GAS2L2, GATAD1, GATC, GATD1, GBE1, GBGT1, GBP6, GCA, GCFC2, GCNT4, GET1, GFI1B, GFM1, GFRA3, GGPS1, GGT7, GIGYF1, GINM1, GINS3, GK5, GLE1, GLO1, GLRB, GLT1D1, GLUD1, GLYAT, GMEB1, GMPPB, GMPS, GNA13, GNB1L, GNG12, GNG5, GNLY, GNPNAT1, GNPTAB, GOLGA3, GOLGA5, GOLPH3, GOT1, GOT2, GP1BB, GPATCH8, GPBP1L1, GPD1, GPHRA, GPI, GPR27, GPR35, GPRC5A, GPSM1, GPX2, GRB10, GRIN2B, GRIN3A, GRK6, GRSF1, GSAP, GSDMB, GSE1, GSR, GSTA4, GSTK1, GTF2A1, GTF2A2, GTF3A, GTF3C6, GUCA1B, GUF1, GYG1, GYPA, H1-4, H2AC6, H2AJ, H2BC11, H2BC4, H2BC5, H4C11, H4C2, H4C3, H4C4, HABP2, HAGHL, HBA1, HBB, HBD, HBG1, HBG2, HBP1, HBS1L, HDAC10, HDAC3, HDAC4, HDAC7, HECTD4, HELB, HEMGN, HERPUD1, HES1, HEXIM1, HEXIM2, HGSNAT, HIC2, HIF1AN, HIF3A, HKDC1, HLA-G, HLCS, HMBOX1, HMG20A, HMGCL, HMGN3, HMGN4, HMOX1, HMOX2, HNF4A, HNRNPA2B1, HNRNPK, HOOK2, HOXA6, HOXB2, HOXB5, HOXC10, HOXC4, HOXC9, HOXD8, HPCAL4, HPF1, HS3ST2, HSBP1L1, HSD17B7, HSF4, HSPA4, HSPA4L, HSPA5, HSPA8, HSPB3, HSPB8, HYLS1, HYPK, IAH1, IARS2, IDNK, IDUA, IER2, IFFO2, IFITM10, IFNAR1, IFNAR2, IFT172, IFT20, IFT70A, IHO1, IK, IKBKB, IL20RA, IL2RB, IL31RA, IMMT, IMPACT, INAFM1, INF2, INHBB, INPP1, INPP5B, INPP5E, INPPL1, INTS12, IPPK, IQGAP3, IRAK2, IREB2, IRF2, IRX3, IRX5, IST1, ISY1, ITFG2, ITIH4, JAGN1, JAK1, JMJD7-PLA2G4B, JRK, KANSL2, KANSL3, KAT2A, KATNA1, KATNIP, KAZALD1, KBTBD11, KBTBD2, KBTBD4, KBTBD6, KCMF1, KCND2, KCNH2, KCNIP2, KCNK12, KCNMB1, KCNMB3, KCNS3, KCNT2, KCTD13, KCTD17, KCTD18, KCTD9, KDM3B, KHSRP, KIAA0513, KIAA1191, KIAA1549, KIAA1549L, KIF16B, KIF2A, KIFAP3, KIFC1, KIFC2, KIZ, KLC1, KLF5, KLHDC4, KLHDC9, KLHL11, KLHL17, KMT2B, KMT5A, KMT5C, KNSTRN, KPNA1, KPNA4, KPNA6, KRT10, KRT18, KRT19, KRT8, KRTCAP3, KYAT3, L3MBTL1, LACTB, LACTB2, LAIR1, LAMA4, LANCL2, LAPTM4A, LARP1B, LARP6, LAT, LCAT, LCMT1, LCN2, LDHA, LDLRAD4, LENG8, LEO1, LEP, LGALS4, LIME1, LIN54, LLGL2, LLPH, LMBRD1, LMF2, LMO2, LMO3, LMTK1, LOC112694756, LOC122526780, LOC728743, LPIN3, LPP, LRIF1, LRIG2, LRIG3, LRMDA, LRP4, LRRC1, LRRC14, LRRC24, LRRC37B, LRRC56, LRRC61, LRRC66, LRRFIP2, LSM12, LTAP1, LTO1, LUC7L, LY6G5B, LYN, LYPLA1, LYRM2, LYSET, LZIC, LZTR1, LZTS2, MACO1, MAD2L2, MAFK, MAIP1, MAL2, MALT1, MAN2A1, MAN2C1, MAP1LC3B, MAP2K5, MAPK1, MAPK11, MAPK6, MAPK8, MAPK8IP3, MAPKAP1, MAPKAPK3, MAPRE2, MARCHF5, MARCHF7, MARK1, MARK3, MAT2B, MATCAP1, MC1R, MCFD2, MCUR1, MDFIC, MDH1, ME2, MED17, MED22, MED23, MED4, MED8, MEGF6, MEN1, METAP1, METRNL, METTL25, METTL2A, METTL8, MEX3C, MEX3D, MFF, MIA2, MIB2, MICAL3, MICOS10, MICU2, MIEN1, MIER2, MIF4GD, MILR1, MINAR1, MISFA, MITF, MKKS, MKS1, MLC1, MLEC, MLH1, MLLT11, MLLT3, MMADHC, MMD, MMP12, MNT, MOAP1, MOB2, MOB3C, MOGS, MORF4L1, MORN1, MPLKIP, MPZ, MRAP, MRAP2, MRGPRX2, MRO, MROH1, MROH7, MRPL10, MRPL23, MRPL24, MRPL33, MRPL37, MRPL43, MRPL44, MRPL45, MRPS10, MRPS14, MRPS31, MRPS35, MRPS9, MRRF, MRS2, MRTFA, MSANTD1, MSANTD2, MSTO1, MT1X, MTA1, MTCH2, MTDH, MTMR14, MTMR2, MTMR4, MTMR6, MTPAP, MTRES1, MTSS1, MUC13, MUC2, MUC4, MUC5B, MUL1, MUTYH, MXD3, MYBBP1A, MYBL2, MYBPH, MYEOV, MYH9, MYL12B, MYL6B, MYO15B, MYORG, MZF1, MZT1, NABP2, NADSYN1, NAMPT, NANOS1, NARS1, NBR1, NCAM1, NCK1, NCOA3, NCR3LG1, NDFIP1, NDFIP2, NDN, NDOR1, NDRG2, NDUFA12, NDUFA6, NDUFAF1, NDUFAF6, NDUFB10, NDUFB4, NDUFB9, NDUFC1, NDUFS1, NDUFS2, NDUFS3, NDUFV2, NEDD8, NEFL, NEMF, NENF, NEURL4, NFATC2IP, NFATC3, NFKBID, NGLY1, NGRN, NHEJ1, NHP2, NICOL1, NIPSNAP2, NISCH, NKG7, NKTR, NME3, NMNAT1, NNT, NOCT, NOL12, NOM1, NOTCH2NLC, NOXA1, NPAS3, NPAT, NPIPA2, NPIPB12, NPLOC4, NPNT, NR1H3, NR4A3, NRBP1, NRBP2, NRG1, NRIP1, NRROS, NSMCE1, NTN3, NUB1, NUDT19, NUDT5, NUDT9, NUPR1, NXPE3, OAT, OBSCN, OCIAD1, OGFRL1, OGG1, OLA1, OLFM4, OLIG2, OPRD1, OR7C1, ORC4, ORC6, ORMDL2, OSBP, OSBPL1A, OSBPL5, OSM, OSTM1, P2RY6, PAAF1, PACSIN1, PAFAH1B2, PAGR1, PAIP1, PALMD, PAN2, PAPPA2, PAQR8, PARD6B, PARK7, PARP6, PATZ1, PAXX, PBLD, PBX3, PCDH7, PCDHA11, PCDHA6, PCDHB15, PCDHGA10, PCDHGA11, PCDHGA12, PCDHGA2, PCDHGA3, PCDHGA4, PCDHGA5, PCDHGA6, PCDHGA7, PCDHGA8, PCDHGA9, PCDHGB1, PCDHGB2, PCDHGB3, PCDHGB4, PCDHGB5, PCDHGC5, PCED1A, PCGF5, PCMT1, PCNP, PCNT, PCNX2, PCNX3, PCSK7, PCYOX1, PDAP1, PDCD5, PDCL3, PDE8A, PDGFC, PDHB, PDHX, PDK1, PEDS1, PEX11B, PEX19, PFKM, PGAP4, PGGHG, PGRMC2, PHAF1, PHB2, PHF20, PHF7, PHKB, PHLDB3, PHYKPL, PI4K2A, PIAS1, PICK1, PID1, PIDD1, PIEZO1, PIGG, PIGL, PIGQ, PIGR, PIK3CB, PILRB, PIP4K2A, PIP4P2, PIP5K1C, PKD1, PKM, PKP2, PLA2G6, PLAA, PLAAT3, PLAAT4, PLAG1, PLAGL1, PLCH1, PLCL2, PLEC, PLEKHF2, PLEKHG3, PLEKHG5, PLEKHO1, PLGRKT, PLK3, PLPP2, PLRG1, PMAIP1, PMP2, PMPCB, PNKD, PNMT, PODNL1, POLD1, POLD4, POLDIP2, POLE, POLM, POLN, POLR1E, POLR2F, POLR2J2, POLR3C, POLR3G, POMC, POMGNT1, POMK, POMP, PON2, PPA1, PPCS, PPEF2, PPHLN1, PPM1G, PPOX, PPP1CC, PPP1R10, PPP1R12C, PPP1R15B, PPP1R2, PPP1R3E, PPP1R7, PPP2CB, PPP2R2C, PPP3CC, PPP3R1, PPP6C, PPTC7, PRDM1, PRDM2, PREP, PRF1, PRKAG1, PRKCQ, PRKD3, PRKRA, PRPF3, PRPH2, PRR12, PRR22, PRSS53, PRX, PRXL2A, PRXL2C, PSEN2, PSKH1, PSMA1, PSMB2, PSMB3, PSMB5, PSMB7, PSMC1, PSMC2, PSMC3, PSMC4, PSMC5, PSMD1, PSMD11, PSMD12, PSMD13, PSMD14, PSMD2, PSMD4, PSMD6, PSMD7, PSMD8, PSME1, PSME3IP1, PSME4, PSORS1C1, PSPN, PSTPIP2, PTBP1, PTCH2, PTPA, PTPN18, PTPRA, PTPRF, PTRHD1, PVALB, PYM1, QRICH1, QTMAN, RAB12, RAB14, RAB29, RAB2A, RAB5IF, RABEP1, RABGEF1, RABL3, RAC1, RACGAP1, RAD51D, RAD52, RAD54L2, RAMAC, RAMACL, RANBP9, RAP1A, RAP1GAP2, RARG, RARRES2, RASD1, RASEF, RASSF5, RAVER1, RBM12B, RBM14, RBM14-RBM4, RBM8A, RC3H1, RCAN2, RCHY1, RCN1, RCN2, RDH14, RDH5, RECQL5, REEP4, REEP5, REG4, RELN, RELT, RGPD5, RGS3, RGS6, RGS9, RHNO1, RHOA, RHOD, RHOF, RHOQ, RHPN1, RIC8B, RIF1, RIPK3, RMC1, RND3, RNF103, RNF130, RNF180, RNF19A, RNF216, RNF41, RNF44, RNF8, RP9, RPA1, RPAP3, RPL23A, RPL37, RPLP0, RPP14, RPP25L, RPP38, RPRD1A, RPRML, RPS27L, RPSA, RRAGA, RRAS2, RRM2B, RRP36, RSKR, RSRC2, RSRP1, RTF1, RTL10, RTN4IP1, RTTN, RUSF1, RXRG, RXYLT1, S100A6, S100P, S1PR5, SACK1G, SACK1H, SAMD10, SAMD8, SAMM50, SAPCD2, SARS1, SBF1, SCARB2, SCRIB, SCRN3, SCUBE2, SCYL3, SDAD1, SDC1, SDCCAG8, SDE2, SDF4, SDHB, SDHD, SEC22C, SEC23IP, SEC24B, SEC31B, SEC61A1, SEC61G, SELENOS, SEMA3D, SEMA3E, SENP2, SENP6, SEPHS2, SERBP1, SERGEF, SERINC1, SERINC3, SERPINA5, SERPINB6, SERPINE2, SERTAD3, SF3A2, SFN, SFXN2, SFXN3, SH2D1B, SH2D3A, SH3PXD2A, SHD, SHPK, SHROOM1, SIL1, SIMC1, SIN3B, SIPA1, SIRAL1, SKP1, SLBP, SLC12A9, SLC16A5, SLC16A7, SLC19A2, SLC19A3, SLC1A4, SLC23A3, SLC25A12, SLC25A24, SLC25A28, SLC25A3, SLC25A30, SLC25A32, SLC25A42, SLC25A46, SLC28A1, SLC29A4, SLC30A7, SLC35E2B, SLC35G5, SLC37A4, SLC38A1, SLC38A10, SLC39A11, SLC43A1, SLC44A1, SLC44A4, SLC45A1, SLC49A3, SLC49A4, SLC4A1, SLC4A1AP, SLC60A2, SLC67A1, SLC75A1, SLC7A11, SLIT1, SLITRK5, SLPI, SLX4, SMAD2, SMAD4, SMAD5, SMAP1, SMARCB1, SMCO1, SMIM10L1, SMIM12, SMIM13, SMU1, SMYD2, SNCA, SNED1, SNRNP200, SNRNP35, SNRNP70, SNRPC, SNRPN, SNUPN, SNW1, SNX1, SNX5, SNX9, SOCS1, SOX12, SPACA9, SPART, SPATA25, SPATS2L, SPCS1, SPCS2, SPDYA, SPG21, SPHK2, SPIDR, SPINT1, SPINT2, SPMIP1, SPMIP4, SPPL2B, SPRED3, SPRYD7, SPTLC1, SRC, SRGAP2, SRI, SRP54, SRP68, SRPRA, SRRM2, SSBP1, SSH1, SSR2, SSU72, ST14, ST20-MTHFS, STAB1, STAMBP, STAMBPL1, STARD10, STIL, STIM1, STK17B, STK24, STK36, STK39, STK4, STMP1, STX12, STX18, STX8, SUCLA2, SUCLG1, SUMO1, SURF1, SYCP3, SYDE1, SYF2, SYNGAP1, SYPL1, SZRD1, SZT2, TAB2, TACO1, TADA1, TADA2B, TAF1C, TAF5L, TAFA2, TANK, TARS1, TAS2R19, TAS2R3, TAS2R30, TAS2R31, TAS2R4, TAS2R46, TAS2R5, TAS2R50, TBC1D1, TBC1D3, TBC1D3G, TBCC, TCAIM, TCEA1, TCF12, TCF19, TCIRG1, TCP10L, TCTA, TDG, TDRD7, TECR, TEN1, TEP1, TEPSIN, TERF2IP, TEX14, TFAM, TFCP2L1, TFF3, TFG, TFIP11, TGM1, TGS1, THBS3, THPO, THUMPD1, TIAL1, TIGD3, TIMM23, TIMMDC1, TINF2, TIPRL, TLE5, TLK1, TLNRD1, TM2D1, TM7SF3, TMA16, TMBIM4, TMBIM6, TMC5, TMC6, TMED1, TMED4, TMED7, TMEM11, TMEM121, TMEM139, TMEM147, TMEM150B, TMEM163, TMEM167B, TMEM175, TMEM181, TMEM184C, TMEM259, TMEM267, TMEM37, TMEM39A, TMEM44, TMEM45B, TMEM60, TMEM62, TMEM63A, TMEM69, TMEM80, TMEM87A, TMEM9, TMEM91, TMEM9B, TMPPE, TMPRSS4, TMT1A, TMX2, TMX4, TNFRSF10B, TNFRSF14, TNFRSF1A, TNFRSF25, TNFSF12, TNFSF12-TNFSF13, TNIP2, TNK2, TNN, TNS3, TNS4, TNXB, TONSL, TOR1AIP1, TOR4A, TOX3, TP53I3, TPCN1, TPCN2, TPD52, TPI1, TPK1, TPM3, TPRG1, TRA2B, TRAF2, TRAF3, TRAPPC1, TRAPPC14, TRARG1, TRIM13, TRIM63, TRIP4, TRMT10C, TRMT44, TRMT61A, TRPC4AP, TRPT1, TRPV1, TRPV3, TRRAP, TSC22D2, TSG101, TSNAX, TSPAN11, TSPAN17, TSPAN4, TSPAN5, TSPEAR, TTC1, TTC19, TTC31, TTC34, TTL, TUBA1C, TUBB4A, TUBE1, TUBGCP3, TUBGCP6, TUG1, TULP4, TVP23C, TXNDC15, TXNL1, TXNL4A, TYK2, U2AF2, UBAP1, UBAP1L, UBASH3B, UBC, UBE2D2, UBE2D4, UBE2E3, UBE2K, UBE2L3, UBE2Q2, UBE2S, UBE2V1, UBE3C, UBP1, UBQLN1, UBR3, UBTD2, UBXN1, UBXN11, UBXN2A, UCHL1, UCHL3, UCHL5, UCP2, UCP3, UEVLD, UFC1, UFD1, UGGT1, UGT8, UHRF1, UNC13D, UNC93B1, UNK, UPK3B, UPK3BL1, UPK3BL2, UQCC1, UQCRHL, URGCP, URI1, URM1, UROS, USP14, USP30, USP38, USP39, UTP11, UTP14C, UVSSA, VAMP4, VAPA, VAV2, VDAC1, VDAC2, VEZT, VIL1, VMAC, VPS26A, VPS26C, VPS33A, VPS35, VPS37A, VPS72, VRK2, VSIG10L, VTA1, VTN, WASHC3, WASHC5, WASL, WBP11, WDR11, WDR20, WDR27, WDR43, WDR53, WDR54, WDR6, WDR77, WDR82, WDR97, WEE1, WFIKKN1, WIPI1, WNT10B, WSB1, WTAP, WWP1, XNDC1N, XPO5, XRCC6, XTBD1, XYLT1, YAF2, YARS2, YJEFN3, YJU2B, YPEL1, YPEL2, YPEL5, YTHDF1, YTHDF2, YTHDF3, YWHAB, YWHAE, YWHAZ, YY1, ZACN, ZBED8, ZBTB18, ZBTB22, ZBTB26, ZBTB42, ZBTB43, ZBTB48, ZCCHC14, ZCCHC3, ZCCHC9, ZCRB1, ZCWPW2, ZDHHC11, ZDHHC14, ZDHHC3, ZDHHC7, ZDHHC8, ZFAND3, ZFP3, ZFP36L2, ZFP91, ZFR, ZFYVE1, ZKSCAN1, ZKSCAN5, ZMIZ2, ZMYM5, ZNF135, ZNF141, ZNF142, ZNF189, ZNF205, ZNF251, ZNF268, ZNF276, ZNF280B, ZNF32, ZNF324, ZNF333, ZNF334, ZNF37A, ZNF395, ZNF436, ZNF441, ZNF497, ZNF500, ZNF511, ZNF513, ZNF517, ZNF525, ZNF526, ZNF528, ZNF556, ZNF559-ZNF177, ZNF580, ZNF594, ZNF606, ZNF611, ZNF622, ZNF669, ZNF69, ZNF692, ZNF696, ZNF707, ZNF717, ZNF750, ZNF76, ZNF763, ZNF764, ZNF776, ZNF783, ZNF785, ZNF852, ZNF862, ZNG1B, ZSCAN12, ZSCAN25, ZSCAN5A, ZSWIM7, ZSWIM8, ZXDC, ZYG11B

Column: 13073_2023_1169_MOESM3_ESM.xlsx-Table_S36-Unnamed_3
Genes (151): ABCC3, ABR, ACER3, ACTR3C, AGTRAP, AK3, AK9, ANKRD35, ANKRD65, ARSG, ASGR2, ATAD3B, ATP2A2, ATXN7L3, B3GALT2, BBLN, C14orf180, CARMIL2, CCDC180, CCDC40, CCHCR1, CCL28, CCNJ, CD96, CDCA7, CERS5, CERS6, CLCF1, CLIC6, CUX2, CXADR, CYFIP2, DDX43, DIPK1A, DNAH10, DNAJB14, EFEMP2, EPHA4, FAM177A1, GAS2L2, GCNT2, GCNT4, GK5, GPR171, GPR27, GTSF1, HACL2, HENMT1, HES6, HOXB2, HOXB6, HPCAL4, HS3ST2, HTR7, HTT, IFFO2, IL31RA, INKA2, INPP1, IPCEF1, IRX5, KCNJ15, KIAA1549, KIAA1614, KLHL6, LOXL3, LRFN5, LRP8, LRRC34, LRRC61, LRRK1, LSM11, LUZP1, MARCHF1, MASP1, MIS18BP1, MROH6, MVB12A, MYBBP1A, MYBPH, MYCBPAP, MYLK4, NBPF15, NCR3LG1, NIN, NIPSNAP1, NMRAL1, OLIG1, PANX1, PARP15, PBX3, PGAP3, PGAP4, PGR, PHOSPHO1, PIK3IP1, PKHD1L1, PLAAT4, PLCXD2, PNMT, POLR1E, POMC, PPP1R2, PPP2R2B, PRDM11, PRXL2A, PSMD5, PYROXD2, RAP1GAP2, RASSF4, RELT, RND3, RXRG, SAA1, SAA2, SCAND3, SCD, SEMA3D, SIMC1, SIX2, SLC25A13, SLC25A42, SLPI, SMCO1, SRSF10, STK39, TAF5L, TAFA2, TBC1D1, TCAF2, TFEC, TIAM2, TLCD4-RWDD3, TMC8, TMEM242, TRABD2A, TRAF3IP2, TSPAN5, TSTD1, TUB, TUSC1, UBASH3B, UBXN10, VAX2, VRK2, ZBTB42, ZBTB48, ZNF117, ZNF28, ZNF469, ZNF555

Column: 13073_2023_1169_MOESM3_ESM.xlsx-Table_S36-Unnamed_4
Genes (150): ABCC3, ABR, ACER3, ACTR3C, AGTRAP, AK3, AK9, ANKRD35, ANKRD65, ARSG, ASGR2, ATAD3B, ATP2A2, ATXN7L3, B3GALT2, BBLN, C14orf180, CARMIL2, CCDC180, CCDC40, CCHCR1, CCL28, CCNJ, CD96, CDCA7, CERS5, CERS6, CLCF1, CLIC6, CUX2, CXADR, CYFIP2, DDX43, DIPK1A, DNAH10, DNAJB14, EFEMP2, EPHA4, FAM177A1, GAS2L2, GCNT2, GCNT4, GK5, GPR171, GPR27, GTSF1, HACL2, HENMT1, HES6, HOXB2, HOXB6, HPCAL4, HS3ST2, HTR7, HTT, IFFO2, IL31RA, INKA2, INPP1, IPCEF1, IRX5, KCNJ15, KIAA1549, KIAA1614, KLHL6, LOXL3, LRFN5, LRP8, LRRC34, LRRC61, LRRK1, LSM11, LUZP1, MARCHF1, MASP1, MIS18BP1, MROH6, MVB12A, MYBBP1A, MYBPH, MYCBPAP, MYLK4, NBPF15, NCR3LG1, NIN, NIPSNAP1, NMRAL1, OLIG1, PANX1, PARP15, PBX3, PGAP3, PGAP4, PGR, PHOSPHO1, PIK3IP1, PKHD1L1, PLAAT4, PLCXD2, PNMT, POLR1E, POMC, PPP1R2, PPP2R2B, PRDM11, PRXL2A, PSMD5, PYROXD2, RAP1GAP2, RASSF4, RELT, RND3, RXRG, SAA1, SAA2, SCAND3, SCD, SEMA3D, SIMC1, SIX2, SLC25A13, SLC25A42, SLPI, SMCO1, SRSF10, STK39, TAF5L, TAFA2, TBC1D1, TCAF2, TFEC, TIAM2, TLCD4-RWDD3, TMC8, TMEM242, TRABD2A, TRAF3IP2, TSPAN5, TSTD1, TUB, TUSC1, UBASH3B, UBXN10, VAX2, VRK2, ZBTB42, ZBTB48, ZNF28, ZNF469, ZNF555
